Paper: PMC9583503
Source: Rummagene, which extracts columns of genes from supplementary tables. Genes are given as human symbols even where the study used another organism, and not in the table's order.

Column: 13046_2022_2518_MOESM11_ESM.xlsx-TCGA-Supplementary_table_5_Correlation_between_PPRX2_and_ferropotsis_related_genes_in_TCGA_and_CGGA_datasets
Caption: ferroptosis-related genes in TCGA and CGGA datasets. The detailed results are shown in Table S**5**  Additional file 11: Supplementary Table 5. Correlation between PPRX2 and ferropotsis related genes in TCGA and CGGA datasets
Genes (64): CTH, PHKG2, AKR1C3, VDAC2, GCH1, STEAP3, AKR1C1, TP53, SAT2, HMGCR, MAP1LC3A, SLC39A14, SLC38A1, PRNP, DPP4, TF, GSS, HSPB1, ACSL5, HMOX1, CHMP6, PCBP1, SLC7A11, ATG7, SAT1, NOX4, GCLM, ACSL1, POR, FTMT, CYBB, GCLC, FDFT1, TXNRD1, TFRC, SLC1A5, FTH1, ATG5, CBS, ACSL3, SLC39A8, LPCAT3, COQ2, MAP1LC3C, ALOX15, ACSL4, GPX4, CHMP5, AKR1C2, VDAC3, CISD1, FTL, SLC11A2, IREB2, PCBP2, CP, NOX1, ACSL6, NCOA4, AIFM2, BACH1, SLC40A1, SLC3A2, MAP1LC3B

Column: 13046_2022_2518_MOESM11_ESM.xlsx-CGGA-gene
Genes (63): AKR1C1, STEAP3, PHKG2, NOX4, AIFM2, COQ2, FDFT1, CP, VDAC2, GCLM, BACH1, GPX4, CHMP6, SLC39A8, NCOA4, PCBP1, ACSL6, ALOX15, ATG7, PCBP2, AKR1C3, TF, MAP1LC3C, CTH, SLC7A11, SLC38A1, TFRC, CISD1, SAT1, FTH1, HMOX1, HSPB1, ACSL3, ACSL5, NOX1, GSS, CBS, SAT2, DPP4, MAP1LC3A, ACSL1, CHMP5, FTL, IREB2, SLC40A1, ATG5, PRNP, SLC3A2, LPCAT3, SLC11A2, SLC1A5, ACSL4, HMGCR, TXNRD1, SLC39A14, GCLC, GCH1, VDAC3, CYBB, TP53, MAP1LC3B, POR, AKR1C2
